Paper: PMC8272901
Source: Rummagene, which extracts columns of genes from supplementary tables. Genes are given as human symbols even where the study used another organism, and not in the table's order.

Column: 13148_2021_1127_MOESM1_ESM.docx-4-TBX3
Caption: unique LMNA mutations, and an additional unaffected (and unrelated) donor control cell line (Fig. **1**)  Additional file 1. Contains Supplementary Tables 1–13 and Supplementary Figures 1–9
Genes (9): CACNA1C, COL5A1, ERBB4, EYA1, FOLR1, FOXF1, JMJD6, PKD1, ZFP36L1

Column: 13148_2021_1127_MOESM1_ESM.docx-4-SOX11
Caption: unique LMNA mutations, and an additional unaffected (and unrelated) donor control cell line (Fig. **1**)  Additional file 1. Contains Supplementary Tables 1–13 and Supplementary Figures 1–9
Genes (9): DLL1, DNAH5, FOXL1, PDLIM3, RPS6KA2, RXRA, SMG9, TAB1, ZFPM1

Column: 13148_2021_1127_MOESM1_ESM.docx-4-ZFPM2
Caption: unique LMNA mutations, and an additional unaffected (and unrelated) donor control cell line (Fig. **1**)  Additional file 1. Contains Supplementary Tables 1–13 and Supplementary Figures 1–9
Genes (9): BMP7, GATA5, MIXL1, MSX1, RBM20, SIX1, SMYD2, SORBS2, ZBTB14

Column: 13148_2021_1127_MOESM1_ESM.docx-5-ALPL
Caption: unique LMNA mutations, and an additional unaffected (and unrelated) donor control cell line (Fig. **1**)  Additional file 1. Contains Supplementary Tables 1–13 and Supplementary Figures 1–9
Genes (9): ALX3, BMP7, CHSY1, CYTL1, DLX1, DLX2, DSCAML1, EYA1, RFLNA

Column: 13148_2021_1127_MOESM1_ESM.docx-5-FAM20C
Caption: unique LMNA mutations, and an additional unaffected (and unrelated) donor control cell line (Fig. **1**)  Additional file 1. Contains Supplementary Tables 1–13 and Supplementary Figures 1–9
Genes (9): FOXP1, GLI2, GNAS, HMGA2, HOXD10, HOXD12, LHX1, LRRK1, MMP2

Column: 13148_2021_1127_MOESM1_ESM.docx-5-MSX1
Caption: unique LMNA mutations, and an additional unaffected (and unrelated) donor control cell line (Fig. **1**)  Additional file 1. Contains Supplementary Tables 1–13 and Supplementary Figures 1–9
Genes (9): PBX1, PKD1, RASSF2, RPL13, RUNX3, SIX1, SNX19, SOX11, SP5

Column: 13148_2021_1127_MOESM1_ESM.docx-5-SULF2
Caption: unique LMNA mutations, and an additional unaffected (and unrelated) donor control cell line (Fig. **1**)  Additional file 1. Contains Supplementary Tables 1–13 and Supplementary Figures 1–9
Genes (6): TBX3, TPO, TRPV4, WDR5, XYLT1, ZFPM1

Column: 13148_2021_1127_MOESM1_ESM.docx-8-Related_Gene_Name
Caption: unique LMNA mutations, and an additional unaffected (and unrelated) donor control cell line (Fig. **1**)  Additional file 1. Contains Supplementary Tables 1–13 and Supplementary Figures 1–9
Genes (46): ARNT, CDX2, CDX4, CEBPB, ELK1, ELK4, ESRRA, ESRRB, FLI1, FOXA1, FOXF1, FOXL2, FOXM1, GATA3, GFI1B, GLI3, HOXB13, HOXD13, HSF1, MAX, MEF2A, MEF2B, MEF2C, MYC, MYCN, NKX2-1, NKX2-2, NKX2-5, NKX3-2, NR1D1, NR2F2, NR5A2, POU1F1, SF1, SMAD2, SMAD4, SOX15, SREBF1, SREBF2, STAT3, TCF3, THRA, THRB, USF2, ZNF692, ZNF711
